Paper: PMC8796391 (part 2 of 5)
Gene lists read by software from the paper's tables and supplementary files (Rummagene). Names were converted to human gene symbols, whatever the organism studied; row order is not kept.

Column: 40478_2021_1306_MOESM6_ESM.xlsx-Table_S3-Unnamed_1
Genes (2248): AAK1, AARD, ABAT, ABCC8, ABCD2, ABHD14A, ABHD16A, ABHD2, ABHD8, ABLIM2, ABRACL, ABRAXAS2, ABTB3, ACE, ACO1, ACOT1, ACOT4, ACOT7, ACOT9, ACSL3, ACTA2, ACTL6B, ACTR3B, ACTR8, ACTRT3, ACVR1B, ADAM11, ADAM22, ADAM23, ADAM33, ADAMTSL1, ADARB1, ADCY1, ADCY6, ADCY9, ADCYAP1, ADD2, ADGRA1, ADGRA2, ADGRB1, ADGRB2, ADGRL1, ADGRL2, ADGRL3, ADK, ADPRHL1, ADRA2A, ADRB1, ADSL, ADTRP, AFAP1L2, AFF2, AFF3, AGAP2, AGBL4, AHDC1, AIFM2, AJAP1, AK4, AK5, AKAP12, AKAP5, AKR1C2, ALDOC, ALK, ALS2, ALS2CL, AMER3, AMIGO1, AMMECR1, AMOTL1, AMPH, ANGPTL5, ANK1, ANKRD2, ANKRD30B, ANKRD34B, ANKRD34C, ANKRD46, ANKRD6, ANKRD62, ANO1, ANO3, ANXA3, ANXA6, AP1S1, AP2B1, AP2M1, AP3B2, AP3M2, AP5M1, APBA1, APOBEC3A, ARG2, ARHGAP20, ARHGAP26, ARHGAP29, ARHGAP32, ARHGAP35, ARHGAP44, ARHGDIG, ARHGEF10L, ARHGEF25, ARHGEF28, ARHGEF33, ARHGEF9, ARK2C, ARL14EP, ARL15, ARL4A, ARL4C, ARL4D, ARMC7, ARMC9, ARNT2, ARPP21, ARX, ASAH2B, ASAP1, ASAP2, ASB3, ASGR1, ASIC2, ASPHD2, ATAD1, ATCAY, ATF7IP2, ATG16L1, ATG5, ATG9B, ATL1, ATL2, ATP1A1, ATP1A3, ATP2A2, ATP2A3, ATP2B1, ATP2B2, ATP2B3, ATP6V0A1, ATP6V0A4, ATP6V1A, ATP6V1B2, ATP6V1C1, ATP6V1D, ATP6V1G2, ATP6V1H, ATP7B, ATP8A2, ATP8B1, ATP8B2, ATP9A, ATPAF1, ATRNL1, ATXN7L3B, AZI2, AZIN1, B3GALNT1, B3GALT1, B3GALT2, B3GNT2, B3GNT4, B4GALNT1, B4GALNT3, B4GALT6, B4GAT1, B9D1, BABAM2, BAG4, BAIAP2, BAP1, BASP1, BBLN, BBS12, BCAP29, BCAS4, BCAT1, BCL11A, BCL11B, BDNF, BEAN1, BEGAIN, BEND4, BEND5, BEND6, BEND7, BEX1, BEX2, BEX5, BICC1, BICDL1, BID, BLCAP, BLOC1S6, BLVRA, BMAL1, BMAL2, BMERB1, BMP6, BMPER, BMPR2, BOLA3, BRD3OS, BRINP1, BRIP1, BRWD1, BSN, BSPRY, BTBD10, BTBD2, BTBD6, BTBD9, BTRC, C10orf88, C11orf87, C15orf61, C19orf12, C1QL2, C1QL3, C1QTNF4, C1orf115, C1orf216, C1orf50, C2orf80, C3orf80, C4orf50, C8orf48, CA11, CA12, CAAP1, CABLES1, CABP1, CACNB1, CACNB2, CACNB3, CACNB4, CACNG2, CACNG3, CACNG7, CACNG8, CACYBP, CADM2, CADM3, CADPS, CADPS2, CALB1, CALB2, CALHM5, CALM1, CALM3, CALY, CAMK1, CAMK1D, CAMK1G, CAMK2A, CAMK2B, CAMK2D, CAMK2N2, CAMK4, CAMKK1, CAMKK2, CAMKV, CAMLG, CAMSAP3, CAMTA1, CAMTA2, CAND1, CAP2, CAPRIN2, CAPZA2, CARMIL2, CASKIN1, CASQ1, CASQ2, CAVIN3, CBARP, CBFA2T3, CBLN1, CBLN2, CBLN4, CBX6, CCDC106, CCDC127, CCDC181, CCDC184, CCDC28A, CCDC3, CCDC34, CCDC6, CCDC68, CCDC85B, CCDC92, CCK, CCKBR, CCM2, CCM2L, CCN2, CCNB1, CCND2, CCND3, CCNI2, CCNJL, CCSER1, CCT3, CD52, CD83, CDC27, CDC37L1, CDC42EP3, CDC7, CDCA5, CDH10, CDH12, CDH13, CDH18, CDH22, CDH6, CDH7, CDH8, CDH9, CDHR1, CDIP1, CDK14, CDK20, CDK5, CDK5R1, CDK5R2, CDK8, CDKL4, CDKN2D, CDO1, CDR2, CDS1, CDYL2, CELF1, CELF2, CELF3, CELF4, CELF5, CEND1, CENPV, CENPW, CEP15, CEP170B, CEP19, CERK, CERS6, CERT1, CFAP36, CFAP92, CGREF1, CGRRF1, CHD3, CHD5, CHGA, CHGB, CHL1, CHM, CHML, CHN1, CHPT1, CHRD, CHRM1, CHRM2, CHRM3, CHRNB2, CHST1, CHST7, CHSY3, CIB2, CIBAR1, CIDEA, CISD1, CIT, CKAP4, CKMT1A, CKMT1B, CLASP1, CLCN5, CLDN1, CLDN12, CLEC16A, CLEC2L, CLEC4G, CLIP3, CLMP, CLOCK, CLSTN1, CLSTN2, CLSTN3, CLUH, CLVS1, CLVS2, CMAS, CMIP, CMSS1, CMTM4, CMTM8, CNIH2, CNIH3, CNKSR2, CNN1, CNNM1, CNNM2, CNR1, CNRIP1, CNST, CNTFR, CNTN3, CNTN4, CNTN5, CNTN6, COA6, COCH, COG1, COL12A1, COL17A1, COL19A1, COL24A1, COL25A1, COL26A1, COL6A1, COLEC11, COMMD9, COPRS, COPS8, CORO2A, CORO6, COX7A1, COX7A2L, COX8A, COXFA4L2, CPEB3, CPLX1, CPLX2, CPNE4, CPNE5, CPNE6, CPNE7, CPNE9, CPT1A, CPT1C, CRACDL, CRAT, CREG2, CRH, CRKL, CRMP1, CRTC1, CRY2, CRYM, CSDC2, CSMD1, CSNK2A2, CSPG5, CSRNP3, CTAGE1, CTDSPL, CTXN1, CTXN2, CTXN3, CTXND1, CUL1, CUX2, CX3CL1, CXCL14, CYB561, CYCS, CYFIP2, CYGB, CYP26A1, CYP26B1, CYP46A1, CYP4X1, CYRIA, DAB1, DAB2IP, DACH2, DAGLA, DBN1, DBNDD1, DBP, DCAF6, DCBLD1, DCPH1, DCT, DCX, DDN, DDX25, DEAF1, DENND1B, DENND5B, DENND6B, DEPDC5, DGKE, DGKG, DGKH, DGKI, DGKZ, DHDDS, DIO2, DIPK1B, DIRAS1, DIRAS2, DIRAS3, DISP1, DISP2, DKK2, DLG3, DLG4, DLGAP1, DLGAP2, DLGAP3, DLGAP4, DLK2, DLX1, DMTN, DMXL2, DNM1, DNMT3B, DOC2A, DOK4, DOK6, DOP1B, DPF1, DPP6, DPY19L1, DPY19L2, DPYS, DRD1, DRD2, DRD5, DRP2, DSP, DUSP19, DUSP2, DUSP26, DUSP28, DUSP8, DYNC1I1, DYNC1LI1, DYNLRB1, DYNLT2B, DYNLT3, E2F3, EAF1, ECSIT, EDN1, EEF1A2, EEF2K, EEIG2, EFHD2, EFNB3, EFR3A, EGFL7, EGR1, EGR3, EGR4, EHD3, EIF3CL, EIF4A2, EIF4E, EIF4E1B, EIF4E3, ELAPOR1, ELAVL2, ELAVL4, ELFN2, ELK1, ELMOD1, ELOVL4, EMB, EMX1, ENC1, ENKD1, ENO2, ENPP5, ENSA, ENTPD3, ENTPD6, ENTPD7, ENTREP2, EOGT, EPB41L1, EPB41L4B, EPC2, EPDR1, EPHA10, EPHA4, EPHA5, EPHA7, EPHB6, EPHX4, ERG, ERICH3, ERICH5, ESAM, ESPNL, ESRRG, ESYT2, ESYT3, ETS1, ETV1, ETV2, EXO5, EXOC6, EXT1, EXTL1, EXTL2, F12, F8, FAAH2, FABP3, FABP6, FADS6, FAIM2, FAM110B, FAM117A, FAM117B, FAM135B, FAM13A, FAM153A, FAM169A, FAM171A2, FAM171B, FAM199X, FAM20B, FAM219A, FAM234B, FAM241B, FAM3C, FAM43B, FAM81A, FANCA, FAP, FAR2, FAT3, FAXC, FBLL1, FBXL15, FBXL16, FBXL17, FBXL19, FBXL2, FBXO10, FBXO16, FBXO40, FBXO41, FBXO44, FBXO45, FBXO9, FBXW11, FBXW7, FEZF2, FGD1, FGD5, FGF12, FGF13, FGF14, FGF9, FHIP2A, FHL5, FIBCD1, FIG4, FILIP1L, FITM2, FKBP11, FKBP1B, FLOT1, FLRT2, FLRT3, FMN1, FNDC10, FNDC4, FNDC5, FOCAD, FOSB, FOXC1, FOXF2, FOXG1, FOXP2, FRAS1, FRMPD4, FRRS1L, FRY, FSD1, FSTL4, FXYD7, FZD3, FZD4, G0S2, GABARAPL1, GABBR2, GABRA1, GABRA3, GABRA4, GABRA5, GABRB1, GABRB2, GABRB3, GABRD, GABRG2, GABRG3, GAD1, GAD2, GAL3ST3, GALNT11, GALNT14, GALNT16, GALNT17, GALNT9, GALNTL5, GALNTL6, GAP43, GARIN5A, GATA2, GCHFR, GCNT4, GDA, GDAP1, GDAP1L1, GDF7, GDPD1, GFOD1, GFOD2, GFPT1, GFRA2, GGH, GHR, GJB6, GJC1, GLB1L2, GLB1L3, GLCCI1, GLO1, GLRA2, GLRA3, GLRB, GLRX2, GLRX5, GLS, GLS2, GLT1D1, GLT8D2, GMNN, GNB1, GNB5, GNG2, GNG3, GNPDA2, GOLGA7B, GOLT1A, GOT1, GPAM, GPC5, GPD2, GPI, GPLD1, GPM6A, GPR12, GPR137, GPR153, GPR155, GPR158, GPR162, GPR176, GPR20, GPR22, GPR26, GPR61, GPR63, GPR83, GPRASP1, GPRASP2, GPRASP3, GPRIN1, GPRIN2, GRAMD1B, GRB14, GREM2, GRHL1, GRIA1, GRIA2, GRIA3, GRIA4, GRIK1, GRIK2, GRIK3, GRIK5, GRIN1, GRIN2A, GRIN2B, GRIN3A, GRIP1, GRIP2, GRK2, GRK3, GRK5, GRM1, GRM2, GRM4, GRM5, GRM7, GRM8, GSE1, GSG1L, GSK3B, GSKIP, GSTA4, GUCY1A2, GUCY1B1, GULP1, GZMA, HAPLN1, HAS1, HBM, HCFC1R1, HCN1, HCN2, HCN3, HDAC8, HDGFL2, HDIP1, HECTD2, HECW1, HENMT1, HES4, HES5, HEXIM1, HEXIM2, HIVEP1, HIVEP2, HK1, HLF, HMG20A, HMGA2, HMGCR, HMGCS1, HOMER1, HOOK1, HOPX, HPCA, HPCAL1, HPCAL4, HPRT1, HRH1, HRH2, HRH3, HRK, HS2ST1, HS3ST1, HS3ST2, HS3ST4, HS6ST1, HS6ST2, HSBP1L1, HSD11B1L, HSPA12B, HSPA4L, HSPB3, HTR1E, HTR1F, HTR2A, HTR2C, HTR4, HTR5A, HUNK, HYCC2, HYLS1, ICA1, ICAM5, IDH3A, IDS, IFI6, IFITM10, IGBP1, IGFBP2, IGFBP6, IGLON5, IGSF21, IGSF22, IL11, IL12RB2, IL15, IL20RB, IL34, IL36R, ILRUN, IMPG2, INKA2, INPP4A, INPP5F, INPP5J, INTS1, IPCEF1, IQCJ, IQSEC1, IQSEC2, IQSEC3, IRAK1BP1, IRS1, ISCA1, ISLR, ISLR2, ISM1, ITGA1, ITGA3, ITGA8, ITGA9, ITPKA, ITPR1, IZUMO1, JAG1, JAG2, JAKMIP1, JPH1, JPH2, JPH3, JPH4, KALRN, KCMF1, KCNB1, KCNB2, KCNC1, KCNC2, KCNC3, KCNC4, KCND2, KCND3, KCNF1, KCNG1, KCNH2, KCNH3, KCNH5, KCNH6, KCNH7, KCNIP1, KCNIP2, KCNIP4, KCNJ11, KCNJ12, KCNJ16, KCNJ3, KCNJ4, KCNJ6, KCNK1, KCNK3, KCNK9, KCNMA1, KCNN1, KCNQ2, KCNQ3, KCNQ5, KCNS1, KCNS2, KCNT1, KCNT2, KCNV1, KCTD1, KCTD16, KCTD17, KGD4, KHDC1, KHDC1L, KHDRBS2, KHDRBS3, KIAA0319, KIAA0513, KIAA0753, KIAA0825, KIAA1191, KIAA1217, KIAA1549, KIAA1549L, KIAA1671, KIF17, KIF26A, KIF3C, KIF5A, KIFAP3, KIFC2, KISS1R, KLC1, KLC2, KLF10, KLHDC10, KLHDC3, KLHL25, KLHL29, KLHL7, KLHL8, KLK7, KLRC1, KRAS, KRT222, KRT31, KSR2, L1CAM, LAMB3, LAMP5, LAMTOR3, LANCL2, LARGE1, LARP1, LARS2, LASP1, LCLAT1, LCN15, LDB2, LETM1, LGI1, LGI2, LHFPL1, LHX2, LHX6, LIMK1, LIMS2, LIN7A, LIN7C, LINGO1, LINGO2, LMBR1, LMBRD2, LMO3, LMO4, LMO7, LMOD3, LMTK3, LNX1, LONRF2, LOXL1, LPCAT1, LRATD1, LRFN1, LRFN2, LRFN5, LRP12, LRP8, LRRC20, LRRC4, LRRC49, LRRC55, LRRC56, LRRC7, LRRC73, LRRC75A, LRRK2, LRRN1, LRRN2, LRRN3, LRRN4CL, LRRTM1, LRRTM3, LRRTM4, LRTM2, LSM11, LSM14B, LSM4, LUZP1, LY6E, LY6H, LYNX1, LYPD5, LYRM4, LYSMD1, LYSMD2, LZTFL1, LZTS1, LZTS3, MACROD1, MACROD2, MAD2L1, MADD, MAGEE1, MAGEF1, MAGI1, MAGI3, MAL2, MAMDC2, MAMLD1, MANEAL, MANSC1, MAP1A, MAP2, MAP2K1, MAP2K4, MAP3K10, MAP3K21, MAP3K9, MAP7D2, MAPK1, MAPK10, MAPK11, MAPK12, MAPK8, MAPK8IP2, MAPK9, MAPRE3, MARF1, MARK1, MARVELD2, MAST1, MAST4, MATK, MAZ, MBLAC1, MCAT, MCF2, MCFD2, MCHR1, MCRIP2, MCTP1, MCTP2, MCU, MDGA2, MDH1, ME3, MED19, MED31, MED7, MEF2C, MEF2D, MEGF8, MEI1, MEIS3, MEOX2, MESP1, MESP2, METTL5, METTL9, MEX3B, MFAP5, MFSD2A, MGARP, MGAT5B, MGLL, MGP, MICAL2, MICU1, MICU3, MINDY4, MKKS, MLIP, MLLT11, MLLT3, MME, MMP16, MMP24, MN1, MOAP1, MOB4, MORN4, MOSMO, MPP1, MPP7, MPPED1, MPPED2, MRAP2, MRAS, MRPL1, MRPL4, MRPS15, MRPS35, MRPS6, MRPS7, MRTFB, MS4A1, MSANTD1, MSL3, MSRA, MTA3, MTFMT, MTMR1, MTOR, MTPAP, MTPN, MTUS2, MXD4, MXRA5, MXRA7, MYC, MYCBP2, MYG1, MYH10, MYH11, MYL9, MYNN, MYO15A, MYO16, MYO5A, MYOCD, MYOM2, MYOZ3, MYPOP, MYRFL, MYRIP, MYT1L, MZT1, N4BP3, NALF1, NBEA, NBL1, NCALD, NCDN, NCEH1, NCKAP1, NCR3LG1, NCS1, NDFIP1, NDFIP2, NDRG4, NDST3, NDUFA13, NDUFA3, NDUFA5, NDUFA9, NDUFAF4, NDUFS1, NECAB2, NECAP1, NEDD4L, NEFH, NEFM, NEGR1, NEK10, NELL1, NELL2, NETO1, NETO2, NEURL1, NEUROD2, NEUROD6, NEXMIF, NFE2, NGEF, NGRN, NHLH1, NHS, NHSL2, NICN1, NIPAL2, NISCH, NKAPL, NKD2, NKIRAS1, NKRF, NLGN1, NLGN4X, NME1, NME5, NMT2, NNT, NOL4, NOS1AP, NOVA2, NPAS1, NPAS2, NPDC1, NPM2, NPNT, NPR2, NPR3, NPTN, NPTX1, NPTXR, NPY, NPY1R, NQO2, NR2F2, NR4A2, NR4A3, NR6A1, NRG1, NRGN, NRIP3, NRN1, NRSN1, NRSN2, NRXN1, NRXN2, NRXN3, NSF, NSG1, NSG2, NSMF, NT5C3B, NT5DC3, NTN4, NTNG1, NTRK3, NUAK1, NUDT10, NUDT11, NUDT4B, NUDT9, NUP50, NXPH1, NXPH2, NXPH3, NYAP1, NYAP2, OBSL1, OCIAD2, OCRL, OGDH, OGDHL, OGN, OLA1, OLFM1, OLFM2, OLFM3, OLFML2A, ONECUT2, OPA1, OPCML, OPN3, OPRK1, OPRM1, ORAI2, ORC4, OSBPL10, OSBPL6, OSBPL8, OSCP1, OSTN, OTOF, OXR1, OXTR, P2RX5, P3H3, P3H4, PABIR2, PABPC1L2A, PABPC1L2B, PACSIN1, PAK1, PAK3, PAK5, PAK6, PALM, PAM, PANK1, PANK2, PANX2, PARD6A, PARD6G, PARM1, PARP11, PARVA, PARVB, PASK, PAX7, PBX4, PCDH11X, PCDH19, PCDH7, PCDH8, PCDHGC5, PCLO, PCNX1, PCNX2, PCP4, PCP4L1, PCSK1, PCSK1N, PCSK2, PCTP, PDCD5, PDE1B, PDE2A, PDE3B, PDE4A, PDE4C, PDE4D, PDE7B, PDE8B, PDGFRB, PDHA1, PDK3, PDLIM7, PDP1, PDP2, PDXK, PDYN, PDZD4, PEAR1, PEG10, PEG3, PELI2, PELI3, PENK, PFKP, PGAP4, PGBD5, PGF, PGM2L1, PGP, PHACTR1, PHC1, PHF24, PHLDA2, PHLPP2, PHPT1, PHTF1, PHYHIP, PI4KA, PIANP, PID1, PIF1, PIGQ, PIGX, PIGZ, PIK3CA, PIK3CB, PIK3R1, PIK3R3, PIN1, PIP5K1B, PIP5K1C, PITPNM1, PITPNM2, PITPNM3, PJA2, PKIA, PKNOX2, PLA2G5, PLAGL1, PLCB1, PLCL2, PLCXD1, PLD3, PLEKHG5, PLEKHM2, PLK2, PLK5, PLN, PLPPR2, PLPPR4, PLPPR5, PLS1, PLXDC1, PLXNC1, PMEPA1, PNCK, PNMA2, PNMA3, PNMA5, PNMA6A, PNMA6F, PNMA8A, PNMA8B, PNOC, PNPLA3, PNPLA5, PODXL2, POLQ, POLR1C, POLR2H, POLR2L, POLR3A, POPDC2, POSTN, POU4F1, POU6F2, PPARGC1A, PPARGC1B, PPAT, PPFIA3, PPFIA4, PPL, PPM1E, PPM1L, PPME1, PPP1R13B, PPP1R14C, PPP1R17, PPP1R7, PPP1R9B, PPP2R1A, PPP2R2C, PPP2R2D, PPP2R5C, PPP2R5D, PPP2R5E, PPP3CA, PPP3R1, PPP4R4, PPTC7, PRDM4, PRDM6, PRDX2, PRDX5, PRICKLE1, PRICKLE2, PRKAA2, PRKAG2, PRKAR1B, PRKAR2B, PRKCB, PRKCE, PRKCG, PRKCI, PRMT8, PRPH2, PRR7, PRRG3, PRRT1, PRRT2, PRRT3, PRSS12, PRSS3, PRXL2B, PSD, PSD3, PSMD12, PSMD2, PSME3, PSPN, PTCHD1, PTCHD4, PTEN, PTGDR, PTGER3, PTGES2, PTGES3L, PTGR1, PTGR3, PTH2R, PTK2B, PTMS, PTPN3, PTPN4, PTPN5, PTPRM, PTPRN, PTPRN2, PTPRO, PTPRR, PTPRT, PURG, PVALB, PVR, PWWP2B, QPCT, R3HDM1, RAB11FIP5, RAB15, RAB26, RAB27B, RAB37, RAB3A, RAB3B, RAB3C, RAB3D, RAB3GAP1, RAB6B, RAB9B, RABGAP1L, RAC3, RAD23B, RAI2, RALB, RALYL, RAP1GAP, RAP1GAP2, RAP2B, RAPGEF2, RAPGEF4, RAPGEFL1, RAPH1, RARB, RASAL2, RASD2, RASGEF1A, RASGRP1, RASGRP2, RASIP1, RASL10A, RASL11B, RB1CC1, RBFOX1, RBFOX2, RBFOX3, RBM24, RBP4, RBPMS2, RCAN2, RCCD1, RDH13, REEP1, REEP2, REEP5, RELL2, REP15, REPS2, RERG, RET, RETREG3, RFK, RFPL2, RFX8, RGMB, RGS14, RGS17, RGS4, RGS6, RGS7, RGS7BP, RHBDD2, RHBDL1, RHBDL3, RHEB, RHEBL1, RHOBTB2, RHOF, RHOV, RIC8A, RIMBP2, RIMKLA, RIMS2, RIMS3, RIMS4, RINL, RIPOR1, RIPOR2, RIT2, RITA1, RLIG1, RLIM, RMI2, RND1, RNF11, RNF112, RNF123, RNF128, RNF150, RNF157, RNF175, RNF187, RNF207, RNF208, RNF41, RNF43, RNFT2, RNGTT, RNMT, RNPS1, ROBO2, ROCK2, RORB, RPH3A, RPL26L1, RPRM, RPRML, RPS6KC1, RPUSD1, RRP12, RRP7A, RSPO2, RSPO3, RTKN2, RTN2, RTN4R, RTN4RL1, RTN4RL2, RTP5, RUNDC3A, RUNDC3B, RUNX1T1, RUSC1, RWDD2A, RWDD2B, RXFP1, RYR2, SACK1D, SAMD10, SAMD14, SAMD3, SAMD5, SAMTOR, SATB1, SATB2, SBK1, SCAI, SCAMP5, SCGN, SCML2, SCML4, SCN1A, SCN1B, SCN2A, SCN2B, SCN3A, SCN3B, SCN4B, SCN8A, SCUBE1, SCYL2, SDCBP2, SDK2, SDR16C5, SEC23A, SEL1L3, SEMA3A, SEMA3E, SEMA4A, SEMA4F, SEMA6B, SERGEF, SERINC3, SERP2, SERPINI1, SERTM1, SETBP1, SEZ6, SEZ6L, SEZ6L2, SGPP2, SGSH, SGSM1, SGSM2, SGSM3, SGTB, SH2D5, SH3BGRL2, SH3GL2, SH3RF2, SHANK1, SHANK2, SHANK3, SHC3, SHF, SHH, SHISA6, SHISA9, SHISAL1, SHOC2, SHROOM2, SIAH3, SIPA1L1, SIRPA, SIRT4, SIX1, SIX3, SKIDA1, SLBP, SLC10A5, SLC12A1, SLC12A5, SLC12A8, SLC13A5, SLC16A14, SLC17A6, SLC17A7, SLC17A8, SLC19A1, SLC1A1, SLC1A2, SLC1A4, SLC1A6, SLC22A10, SLC22A14, SLC25A12, SLC25A22, SLC25A23, SLC25A25, SLC25A26, SLC25A4, SLC25A41, SLC25A51, SLC26A4, SLC26A8, SLC27A2, SLC29A2, SLC29A4, SLC2A12, SLC2A13, SLC2A6, SLC30A3, SLC32A1, SLC33A2, SLC35D4, SLC35F1, SLC35F3, SLC38A8, SLC39A10, SLC3A1, SLC41A2, SLC45A4, SLC4A10, SLC4A3, SLC4A7, SLC5A8, SLC60A1, SLC6A11, SLC6A17, SLC6A7, SLC7A10, SLC7A3, SLC7A4, SLC7A8, SLC8A1, SLC8A2, SLC9A1, SLC9A2, SLC9A5, SLC9A6, SLC9A7, SLIT2, SLIT3, SLITRK1, SLITRK3, SLITRK4, SLITRK5, SLITRK6, SLX9, SMAD3, SMAP1, SMARCA1, SMARCD3, SMIM10L2A, SMIM10L2B, SMIM12, SMIM43, SMIM45, SMKR1, SMPD3, SMPX, SMS, SMYD1, SMYD2, SMYD3, SNCA, SNCB, SNCG, SNPH, SNRK, SNTG1, SNURF, SNX10, SOBP, SOCS2, SOHLH1, SORBS2, SORCS1, SORCS3, SOX1, SOX15, SPAG5, SPATA33, SPATA6L, SPATS2, SPEG, SPHKAP, SPIN1, SPIN2B, SPINT2, SPOCK2, SPON2, SPRN, SPRY3, SPRYD3, SPTB, SPTBN2, SPTBN4, SPTSSB, SRC, SRD5A1, SRL, SRP68, SRPK1, SRRM3, SRRM4, SRRM5, SRSF12, SSC4D, SST, SSTR1, SSTR2, SSX2IP, ST3GAL2, ST7, ST8SIA1, ST8SIA3, STAC2, STAMBPL1, STARD4, STAT4, STAU2, STEAP1, STEAP2, STK11, STK24, STK38L, STMN2, STMN3, STRAP, STRBP, STRIP1, STS, STUB1, STUM, STX1A, STX1B, STX3, STXBP1, STXBP5, STXBP5L, SUB1, SUCLA2, SUDS3, SULT4A1, SUMO1, SUMO2, SUSD1, SUSD4, SUSD5, SV2A, SV2B, SV2C, SVOP, SYBU, SYCE1, SYDE2, SYN1, SYN2, SYNDIG1L, SYNGR1, SYNGR3, SYNJ1, SYNPO, SYNPR, SYT1, SYT10, SYT12, SYT13, SYT16, SYT2, SYT4, SYT5, SYT7, SYTL5, TAC1, TAC3, TACC2, TACR1, TAFA1, TAFA2, TAFA5, TAGLN, TAGLN3, TAMALIN, TANC2, TBC1D10A, TBC1D16, TBC1D24, TBC1D30, TBC1D4, TBC1D8, TBC1D9, TBKBP1, TBPL1, TBR1, TBX2, TC2N, TCAF1, TCEA2, TCEAL1, TCERG1L, TCHH, TDO2, TDRD1, TDRD12, TDRD9, TDRKH, TDRP, TEC, TEDC2, TEF, TENM1, TENM2, TENM3, TESC, TESMIN, TESPA1, TFAP2A, TFR2, TGFB1I1, THAP10, THAP8, THEMIS, THRB, THSD1, THSD7B, THY1, TIAM2, TIGD3, TIMCC, TIMM22, TIPE1, TIPRL, TLCD3A, TLCD3B, TLCD4, TLE5, TLL1, TLN2, TM4SF18, TMC4, TMED8, TMEM100, TMEM106C, TMEM121B, TMEM130, TMEM132A, TMEM132D, TMEM145, TMEM151B, TMEM163, TMEM170B, TMEM178A, TMEM178B, TMEM179, TMEM183A, TMEM196, TMEM200C, TMEM229B, TMEM233, TMEM25, TMEM268, TMEM35A, TMEM59L, TMEM63C, TMEM74B, TMEM88, TMEM9, TMOD2, TMTC1, TNFRSF25, TNIP3, TNK2, TNNC2, TNNI3, TNNT1, TNNT2, TOE1, TOLLIP, TOM1L1, TOMM20, TOMM34, TOMM40L, TOMM70, TOX, TOX2, TPGS2, TPM1, TPMT, TPRG1L, TPST2, TRABD2A, TRAF3, TRAF5, TRANK1, TRAPPC1, TRHDE, TRIB2, TRIM17, TRIM25, TRIM26, TRIM37, TRIM46, TRIM6, TRIM7, TRIM71, TRIM9, TRIQK, TRMT61B, TRMT9B, TRNP1, TRPC3, TRPM4, TSC22D1, TSHZ1, TSHZ3, TSPAN12, TSPAN13, TSPAN17, TSPAN7, TSPAN9, TSPOAP1, TSPYL1, TSPYL2, TSPYL4, TSTD1, TTBK2, TTC19, TTC39A, TTC39B, TTC39C, TTC7B, TTC9, TTC9B, TTLL12, TTPAL, TTR, TUBA4A, TUBA8, TUBB2A, TUFT1, TUSC2, TUSC3, TVP23A, UAP1, UBALD1, UBAP1, UBE2K, UBE2L6, UBE2M, UBE2N, UBE2O, UBE2QL1, UBE2T, UBE2V2, UBFD1, UBP1, UCHL1, UGP2, UHMK1, ULK1, ULK3, UNC119, UNC13A, UNC13C, UNC5A, UNC5D, UNC80, UPP2, UQCC2, UQCRC1, UQCRH, UQCRHL, UROS, USP11, USP22, USP35, USP43, USP7, UTP11, UTP3, VASH2, VAT1L, VAV3, VCL, VDAC3, VGF, VGLL3, VIP, VIPR1, VIPR2, VIT, VKORC1L1, VPS13A, VPS37D, VPS50, VPS9D1, VSNL1, VSTM2A, VSTM2L, VWA2, VWC2, VWC2L, WASF1, WASL, WDR17, WDR37, WDR45, WDR47, WDR86, WFDC1, WIF1, WIPF3, WNT10B, WNT2, WNT2B, WNT3, WNT6, WNT7A, WSB2, WSCD2, WTIP, XK, XKR4, XKR6, XKR7, XPR1, YAF2, YPEL1, YPEL3, YPEL5, YWHAG, YWHAH, ZBTB18, ZBTB46, ZC3H12B, ZC3H15, ZC3HAV1, ZCCHC12, ZCCHC18, ZCCHC9, ZCWPW2, ZDBF2, ZDHHC21, ZDHHC22, ZDHHC23, ZDHHC4, ZFP69B, ZFPM2, ZFR2, ZFTA, ZFYVE9, ZMAT3, ZMAT4, ZNF142, ZNF184, ZNF215, ZNF219, ZNF233, ZNF329, ZNF33B, ZNF385B, ZNF385D, ZNF48, ZNF503, ZNF518B, ZNF519, ZNF547, ZNF554, ZNF671, ZNF697, ZNF711, ZNF727, ZNF771, ZNF804A, ZNF831, ZNF853, ZNF91, ZNRF1, ZYG11B

Column: 40478_2021_1306_MOESM6_ESM.xlsx-Table_S3-Unnamed_2
Genes (1654): AAGAB, AAMDC, AAMP, ABCB9, ABCF3, ABHD12B, ABHD14B, ABHD4, ABTB2, ACAA1, ACAD9, ACADS, ACAT2, ACLY, ACOT8, ACP1, ACP5, ACSM1, ACTB, ACTG1, ACTR10, ACTR1B, ACTR6, ADAMTS8, ADAT2, ADGRG1, ADI1, ADO, ADORA1, ADPRM, ADPRS, ADRM1, ADSS1, AFG3L2, AGA, AGMAT, AGPAT1, AHCY, AIDA, AIFM1, AIG1, AIMP2, AIP, AK3, AK6, AKIP1, ALDH18A1, ALDH1A2, ALDH1B1, ALDH9A1, ALDOB, ALG6, ALKAL2, ALKBH2, ALKBH3, AMDHD2, AMMECR1L, AMZ2, ANGEL1, ANGPTL2, ANGPTL6, ANKFY1, ANKRA2, ANKRD16, ANO10, ANTKMT, ANXA9, AOC3, AP1AR, AP3M1, AP3S2, APBB1, APBB3, APEX2, APH1A, APH1B, APMAP, APOO, APOOL, APP, APRT, ARF1, ARF4, ARF6, ARFRP1, ARHGAP19, ARHGAP36, ARHGEF39, ARL6, ARL8A, ARL8B, ARMC10, ARMC5, ARMCX2, ARMCX5, ARPC3, ARV1, ASAH1, ASB13, ASB6, ASB8, ASCC2, ASH2L, ASMTL, ASPN, ATF1, ATG16L2, ATG9A, ATOX1, ATP23, ATP5F1B, ATP5MC2, ATP5MC3, ATP5MF, ATP5PB, ATP6AP1, ATP6AP2, ATP6V0E1, ATP6V1E1, ATP6V1F, ATP6V1G1, ATRAID, ATRIP, ATXN7L3, AURKA, AURKAIP1, B2M, B3GALT4, B3GALT6, B3GNT9, B4GALT4, B4GALT7, BABAM1, BAK1, BAX, BBC3, BCKDK, BCO1, BCORL1, BCS1L, BDH1, BLOC1S3, BLVRB, BNIP2, BOD1, BORA, BORCS6, BORCS8, BPHL, BPI, BRF2, BRI3, BRK1, BRME1, BROX, BSG, BTD, BTF3, BUB1B, BUD31, BYSL, C11orf24, C11orf68, C11orf71, C16orf46, C16orf86, C16orf95, C17orf58, C18orf21, C1D, C1orf122, C1orf198, C1orf54, C1orf56, C22orf23, C2CD2L, C2CD4D, C5orf22, C5orf34, C6orf136, C6orf47, C6orf89, C8orf82, CABLES2, CACNG6, CANX, CAPNS1, CAPZB, CARD10, CARS2, CAT, CATSPER3, CAV1, CAV2, CBLL1, CBLN3, CBX2, CBX3, CCDC167, CCDC47, CCDC51, CCDC85C, CCDC97, CCL19, CCNC, CCNDBP1, CCNE1, CCNG1, CCNY, CCR10, CCT2, CCT4, CCT6A, CCT7, CCT8, CD248, CD2BP2, CD63, CD81, CD8A, CD99L2, CDC123, CDC23, CDC26, CDC50A, CDCA3, CDCA4, CDIPT, CDK7, CDKN2B, CDKN3, CDR2L, CENPH, CENPP, CENPX, CEP120, CEP41, CEP55, CEPT1, CES5A, CETP, CFAP95, CFAP97, CHCHD2, CHCHD3, CHCHD4, CHCHD5, CHCHD6, CHID1, CHMP1A, CHMP1B, CHMP2A, CHMP2B, CHMP6, CHP2, CHRM5, CHST2, CHST8, CHTF18, CIAO2A, CIAO2B, CISD2, CITED1, CITED2, CITED4, CKAP2L, CKLF, CKS1B, CLCN3, CLCN6, CLDND2, CLEC4A, CLN3, CLN5, CLP1, CLPP, CLPTM1L, CLTA, CLTC, CLUL1, CMC1, CMPK2, CNFN, CNGA1, CNIH1, CNOT7, CNOT8, CNPPD1, CNPY1, CNPY4, CNTD1, COA3, COL13A1, COL3A1, COMMD1, COMMD3, COMMD5, COMMD7, COMMD8, COMTD1, COPG2, COPS3, COPS4, COPS5, COPZ1, COPZ2, COQ10B, COQ4, COQ9, CORO1A, COTL1, COX10, COX15, COX4I2, COXFA4L3, CPLANE2, CPT2, CPTP, CPXM2, CR2, CRABP2, CRHBP, CRYAB, CRYZ, CS, CSE1L, CSK, CSNK1A1L, CSNK1D, CSNK2B, CSTB, CSTF1, CSTF2, CSTPP1, CTDSP1, CTHRC1, CTNNB1, CTSF, CTSL, CTSV, CUTA, CXCL11, CXCR2, CYB561A3, CYB5A, CYB5D2, CYB5R1, CYB5R3, CYC1, CYP19A1, CYP51A1, CYREN, CYRIB, D2HGDH, DACT1, DACT2, DAD1, DALRD3, DAP, DAP3, DARS2, DAZAP2, DBNL, DCAF13, DCAF15, DCPS, DCTN2, DCTN3, DCTN4, DCTPP1, DCXR, DDB1, DDOST, DDRGK1, DDT, DDX1, DDX20, DDX28, DDX43, DENND10, DESI1, DET1, DEXI, DGCR2, DGKQ, DHCR24, DHPS, DHRS12, DHRS2, DHRS4, DHRS4L2, DHX58, DIO3, DIPK1C, DKC1, DLAT, DMAC1, DNER, DOHH, DOLK, DPM2, DPM3, DPP3, DPP4, DPP8, DPY30, DPYSL2, DRAM2, DRC12, DRC5, DSCC1, DUS2, DVL1, DXO, DYNC1I2, DYNC2LI1, E2F1, EAPP, EBF4, EBP, ECD, ECH1, ECHDC3, ECHS1, ECI2, ECM1, ECSCR, ECT2, EDEM2, EED, EEF1AKMT1, EEF1E1, EFHD1, EFTUD2, EGFLAM, EGR2, EHD4, EI24, EID1, EID2, EIF1, EIF1AX, EIF1B, EIF2B2, EIF3D, EIF4G2, EIF5A2, EIPR1, ELAC2, ELFN1, ELOVL2, ELP5, ELP6, EMC1, EMC10, EMC4, EMC6, EMC7, EMC8, EMD, EMILIN2, EMILIN3, ENDOG, ENG, EPHB4, EPHX1, ERAL1, ERG28, ERICH2, ERLN, ERP44, ETHE1, EXOC2, EXOC5, EXOSC3, EXOSC5, EXOSC7, EXTL3, FAAP24, FABP1, FABP4, FAHD2B, FAM110D, FAM111B, FAM124B, FAM131C, FAM174A, FAM227B, FAM78B, FAM89B, FAM8A1, FANCE, FANCF, FANCG, FARS2, FARSA, FARSB, FASN, FASTK, FASTKD1, FASTKD3, FASTKD5, FBLN5, FBXL14, FBXL7, FBXO31, FBXO43, FBXO6, FBXW2, FBXW9, FCF1, FCGR3B, FDFT1, FDPS, FDX1, FDXACB1, FDXR, FEN1, FEZ1, FGD4, FIS1, FKBP9, FKBPL, FKRP, FLNC, FLT3, FLYWCH2, FMC1, FMO3, FMOD, FN3KRP, FNDC7, FNDC9, FNTB, FOXRED2, FRAT1, FRG1, FUCA1, FUCA2, FUOM, G3BP2, G6PC3, G6PD, GAA, GADD45GIP1, GALC, GALK1, GALNT18, GAR1, GAS2L1, GBA1, GDF5, GDF9, GDI1, GDI2, GET1, GFUS, GGACT, GGCT, GGCX, GHDC, GHRL, GIMAP5, GIMAP6, GJB1, GLA, GLIPR2, GLMP, GLT8D1, GLTP, GMDS, GMPR2, GNG5, GNG7, GOLPH3, GOLPH3L, GOLT1B, GOPC, GORASP1, GOSR2, GPAA1, GPANK1, GPATCH11, GPHRA, GPM6B, GPN3, GPR173, GPS1, GPSM1, GPT2, GRAP, GRHPR, GRIK4, GRPEL2, GSTO1, GSTZ1, GTF2B, GTF2E2, GTPBP8, GUCD1, H2AZ1, H2BC21, HACL2, HAGHL, HAPLN3, HCCS, HCFC1, HCFC2, HDDC3, HDGF, HEATR5B, HEBP1, HECTD3, HEPACAM, HERC5, HEXB, HIGD2A, HMOX2, HNRNPA0, HNRNPH2, HNRNPK, HNRNPLL, HOMER3, HP, HPDL, HPGD, HPS6, HRCT1, HSD17B10, HSD17B11, HSF1, HTR3B, HTRA1, HYAL2, HYI, ICAM2, ICMT, ID3, IDE, IDH2, IDH3B, IDH3G, IER3IP1, IFFO1, IFT25, IFT27, IFT52, IFTAP, IKZF4, IL12A, IL23A, IMP3, IMP4, IMPA2, IMPDH2, ING4, INKA1, INMT, INO80C, INPP5A, INTS12, INTS5, INTS9, IP6K2, IPO4, IQCB1, IRF2BPL, IRX2, IST1, ITFG1, ITGAE, ITGB3BP, ITGB5, ITGB7, ITPA, ITPK1, JOSD2, JPT1, JTB, KANK3, KAT5, KATNB1, KCNK13, KCNQ4, KCNS3, KCTD11, KCTD2, KDM4D, KDM8, KHK, KHNYN, KHSRP, KIAA1143, KIF22, KIF23, KIFBP, KIFC1, KIFC3, KL, KLF16, KLF17, KLF8, KLHL12, KLHL22, KLHL26, KLHL31, KLHL35, KLLN, KLRC2, KNSTRN, KPNB1, KRT10, KRT86, KTI12, KXD1, L1TD1, L2HGDH, LACTB2, LAMC3, LAMTOR1, LAMTOR2, LAMTOR4, LAMTOR5, LAPTM4A, LAPTM4B, LARP6, LCMT2, LDOC1, LEFTY1, LEPROTL1, LETMD1, LGALS3BP, LGALSL, LIG4, LMAN2, LMCD1, LMNB2, LMO1, LMO2, LNPK, LNX2, LONP1, LRCH4, LRCOL1, LRIT3, LRRC24, LRRC42, LRRC47, LRTOMT, LRWD1, LSM1, LSM2, LSM5, LTA4H, LTAP1, LY6K, LYLDT1, LZTR1, MACIR, MAD2L2, MAFA, MAGEH1, MAGOH, MAN1B1, MAN2B2, MANEA, MAOA, MAP1LC3A, MAP1LC3B, MAP3K12, MAP3K7CL, MAP4K1, MAP4K2, MAPK3, MARVELD3, MAX, MBD6, MBLAC2, MCEMP1, MCM2, MDH2, ME1, MED11, MED21, MED22, MED26, MED4, MEGF6, METAP1, METTL15, METTL18, MFF, MGAM, MGAT4B, MGME1, MGMT, MGST2, MIEN1, MIF4GD, MIX23, MLF2, MMD, MMGT1, MMP11, MOGS, MORF4L1, MORF4L2, MOSPD1, MOV10, MPDU1, MPG, MPHOSPH6, MPI, MPV17, MPZ, MRAP, MRM3, MRPL10, MRPL11, MRPL14, MRPL15, MRPL23, MRPL24, MRPL28, MRPL3, MRPL33, MRPL34, MRPL36, MRPL37, MRPL40, MRPL44, MRPL46, MRPL47, MRPL49, MRPL54, MRPL58, MRPL9, MRPS12, MRPS16, MRPS18A, MRPS2, MRPS23, MRPS27, MRPS34, MSL1, MSN, MSRB1, MT1G, MT1M, MT1X, MTA2, MTCH1, MTCH2, MTF1, MTFR1L, MTMR9, MVB12A, MYBPC3, MYBPHL, MYCBP, MYCL, MYDGF, MYLK, MYLK4, MYO1D, NBDY, NBR1, NCAPH, NDN, NDP, NDST1, NDUFA7, NDUFAF1, NDUFAF3, NDUFB4, NDUFB7, NDUFS6, NDUFS7, NDUFV1, NEK2, NELFB, NELFE, NFRKB, NFS1, NFU1, NGDN, NHERF1, NHP2, NICOL1, NIF3L1, NINJ1, NIP7, NIT2, NKD1, NKX6-1, NKX6-2, NLE1, NLN, NLRP2, NMD3, NME9, NOA1, NOC4L, NOL3, NOMO1, NOMO2, NOP10, NOS2, NOXA1, NPC2, NPM3, NPPA, NPRL3, NQO1, NR2C2AP, NRBP1, NRL, NSL1, NSMAF, NT5C, NT5C3A, NTAN1, NTAQ1, NUBP1, NUDCD3, NUDT1, NUDT14, NUDT16L1, NUDT22, NUDT5, NUDT8, NUP43, NUP93, NUTF2, NXT1, OAF, OAZ1, OAZ2, OAZ3, OBI1, OCEL1, OCIAD1, OIP5, OPRL1, OR2L13, ORAI3, ORMDL2, OST4, OSTF1, OTOS, OTUB1, OXA1L, OXLD1, P2RX6, P4HTM, PA2G4, PACS2, PACSIN2, PACSIN3, PADI2, PAOX, PAPOLB, PAPPA2, PAQR3, PARL, PATL2, PAXX, PCBD1, PCBP3, PCDHGA4, PCGF3, PCMT1, PCOLCE2, PCYOX1L, PDCD6, PDK2, PDRG1, PDXDC1, PEDS1, PEF1, PEPD, PEX10, PEX11B, PEX12, PEX14, PEX19, PEX3, PEX39, PEX7, PFDN1, PGAM5, PGAP3, PGAP6, PGCKA1, PGD, PGK1, PGRMC1, PHB1, PHB2, PHGDH, PHYH, PI4K2A, PIAS3, PIGB, PIGBOS1, PIGC, PIGS, PIGT, PIH1D1, PIK3IP1, PIP4K2C, PIR, PITHD1, PKMYT1, PLAAT4, PLAC8, PLCG2, PLEKHJ1, PLGRKT, PLPP1, PLPP6, PLPP7, PLS3, PMM1, PNKD, POLD2, POLDIP2, POLE3, POLR1B, POLR1D, POLR1H, POLR2C, POLR2E, POLR2G, POLR2I, POLR3B, POMGNT2, POMT1, POMT2, POP4, POP5, POP7, POR, PORCN, POT1, PPIA, PPIF, PPIH, PPIL1, PPM1J, PPOX, PPP1R11, PPP1R14A, PPP2R2B, PPP3CB, PPP6C, PPT1, PPT2, PRADC1, PRAF2, PRDM8, PRDX1, PRDX4, PRELID1, PREP, PREPL, PRKACA, PRKAG1, PRKCZ, PRMT1, PROCR, PROSER1, PROSER2, PRPF19, PRPF31, PRPS2, PRR13, PRR14, PRR15, PRR22, PRR5, PRSS23, PSAP, PSAT1, PSENEN, PSKH1, PSMA1, PSMA2, PSMB1, PSMB2, PSMB4, PSMB5, PSMB6, PSMB7, PSMC1, PSMC2, PSMD1, PSMD13, PSMD14, PSMD3, PSMD8, PSMF1, PSPH, PTCD2, PTDSS1, PTGFR, PTGIS, PTP4A1, PTPA, PTPMT1, PTPRS, PUDP, PUF60, PYCR1, PYM1, QNG1, QSOX1, RAB14, RAB17, RAB18, RAB1A, RAB1B, RAB2A, RAB33A, RAB34, RAB35, RAB5C, RAB5IF, RAB6A, RAB8B, RAB9A, RABAC1, RABEPK, RABGGTA, RAD17, RAD51, RADIL, RAMAC, RAMP3, RAN, RANBP1, RANGRF, RASA3, RASGRF2, RBBP7, RBBP9, RBCK1, RBM38, RBP1, RBX1, RCL1, RDH14, REC8, RECQL, REEP6, REPIN1, RETSAT, REX1BD, RFC3, RFC5, RHBDD3, RHCE, RHCG, RHNO1, RHOB, RHOC, RHOXF1, RIC1, RLBP1, RNF114, RNF166, RNF181, RNF183, RNF2, RNF5, RNF7, RNH1, ROBO3, ROGDI, RPA1, RPA2, RPA3, RPAP1, RPAP3, RPF1, RPL22L1, RPL39L, RPLP0, RPP25, RPP25L, RPP40, RPS6KA2, RPUSD2, RRAGA, RRAS2, RRH, RRM1, RRN3, RRP9, RSL24D1, RSPH14, RSPO4, RSU1, RTCA, RTCB, RTL8B, RTL8C, RTL9, RTN3, RTN4, RTP4, RWDD4, S100A6, SAC3D1, SACK1H, SACM1L, SAE1, SAMM50, SAP130, SAP30, SAP30L, SARAF, SAYSD1, SCARF1, SCD, SCG5, SCGB1D2, SCMH1, SCO1, SCOC, SCRN2, SCYL1, SDCBP, SDHC, SEC11A, SEC11C, SEC13, SEC16B, SEC22A, SEC24C, SELENOK, SELENOM, SELENOP, SELENOS, SELENOT, SEMA6D, SENP8, SEPHS2, SERF1B, SERTAD4, SETD1B, SF3A1, SF3B5, SF3B6, SFTPD, SFXN4, SGCA, SH2D3C, SH3GLB1, SHISA4, SHISA5, SHLD2, SIAE, SIGLEC1, SIGLEC14, SIGLEC16, SIGMAR1, SIRT3, SIVA1, SKIC2, SLC16A1, SLC22A17, SLC22A4, SLC25A1, SLC25A10, SLC25A14, SLC25A20, SLC25A3, SLC25A38, SLC25A40, SLC25A46, SLC29A1, SLC2A1, SLC35A2, SLC35B1, SLC35C1, SLC37A3, SLC37A4, SLC39A11, SLC39A4, SLC39A7, SLC39A9, SLC41A3, SLC44A2, SLC46A1, SLC49A4, SLC4A2, SLC52A2, SLC6A9, SLC9A8, SMARCB1, SMIM1, SMIM19, SMIM26, SMOX, SMPD1, SMPD2, SMUG1, SNRPB, SNRPB2, SNRPC, SNRPD1, SNRPD3, SNRPG, SNX18, SNX4, SOD3, SOHLH2, SORD, SP2, SPAG7, SPAG8, SPATA1, SPATA2L, SPATA9, SPCS1, SPCS3, SPG21, SPHK1, SPMIP4, SPRYD4, SPRYD7, SPSB2, SPSB3, SREBF2, SRI, SRP14, SRRD, SRSF2, SSH3, SSR1, SSR2, SSR4, SSRP1, SSUH2, STARD3NL, STARD5, STARD7, STEEP1, STIM2, STK16, STMN1, STOML1, STOML2, STX12, SUCNR1, SUMF1, SUMO3, SUOX, SUPT4H1, SURF4, SUSD2, SWI5, SYDE1, SYNDIG1, SYPL1, TACR2, TADA1, TAF6, TAF6L, TAF9B, TAP2, TAX1BP3, TBC1D20, TBC1D5, TBCA, TBX21, TCF19, TCF3, TCIM, TCN2, TDP1, TEKT3, TELO2, TERF2, TERF2IP, TEX10, TEX261, TFAP2C, TFCP2, TFG, TFIP11, TGFBRAP1, TGOLN2, THAP11, THEM6, THEMIS2, THNSL1, THYN1, TICRR, TIGD6, TIMELESS, TIMM17A, TIMM17B, TIMM8A, TIMM9, TIMP2, TINF2, TIPE3, TIRAP, TK1, TK2, TLCD1, TM2D2, TM9SF3, TMA16, TMBIM1, TMCO1, TMED1, TMED3, TMED4, TMED9, TMEM109, TMEM115, TMEM121, TMEM126A, TMEM129, TMEM134, TMEM139, TMEM141, TMEM147, TMEM176B, TMEM177, TMEM179B, TMEM182, TMEM185B, TMEM186, TMEM187, TMEM203, TMEM205, TMEM208, TMEM242, TMEM248, TMEM250, TMEM258, TMEM31, TMEM37, TMEM42, TMEM45A, TMEM53, TMEM60, TMEM62, TMEM70, TMEM8B, TMEM9B, TMIGD2, TMLHE, TMSB10, TMUB1, TMX2, TNFAIP1, TNFRSF13C, TNFRSF21, TNKS2, TOR1A, TP53RK, TPBG, TPCN2, TPPP2, TPPP3, TPRA1, TPX2, TRAFD1, TRAIP, TRAPPC14, TRAPPC2L, TRAPPC4, TRAPPC9, TREX1, TRIM32, TRIM8, TRMT112, TRMT6, TRMT61A, TRPC5OS, TSC22D3, TSN, TSPAN3, TSPAN8, TSPYL5, TSR3, TSSK6, TST, TTC38, TTLL6, TUBA1A, TUBB2B, TUBB4B, TUBG1, TUFM, TUSC1, TUT1, TXNDC11, TXNDC12, TXNDC15, TXNDC16, TXNDC17, TXNRD2, TYMS, TYSND1, U2AF1, UBAC2, UBB, UBE2D2, UBE2E1, UBE2E3, UBE2J1, UBE2L3, UBE2R2, UBL4A, UBL7, UBLCP1, UBQLN1, UBR7, UBXN8, UCHL3, UFSP1, UFSP2, UPRT, UQCC1, UQCC3, UQCC5, UQCRC2, UQCRFS1, URM1, UROD, USP19, USP2, USP20, UXT, VAMP1, VAMP4, VAMP7, VARS1, VAT1, VBP1, VCF1, VCP, VDAC2, VMA12, VMA21, VMA22, VOPP1, VPS25, VPS26B, VPS28, VPS35, VPS4A, VSIG10L, VSTM1, VSTM4, VTA1, WARS2, WBP2, WDR24, WDR45B, WDR53, WDR77, WDR83OS, WDR89, WEE2, WIZ, WWP2, XPO5, XRCC5, XRCC6, XXYLT1, XYLT2, YDJC, YEATS4, YIPF3, YKT6, YWHAB, YWHAQ, YWHAZ, ZBTB22, ZBTB33, ZBTB45, ZBTB48, ZC3HC1, ZC4H2, ZDHHC1, ZDHHC12, ZDHHC2, ZDHHC3, ZDHHC7, ZFAND1, ZFAND2B, ZFP3, ZFP64, ZFYVE1, ZFYVE19, ZFYVE21, ZIC4, ZKSCAN4, ZMYM3, ZNF165, ZNF181, ZNF232, ZNF25, ZNF284, ZNF287, ZNF296, ZNF304, ZNF319, ZNF354A, ZNF382, ZNF414, ZNF419, ZNF443, ZNF449, ZNF467, ZNF468, ZNF524, ZNF530, ZNF567, ZNF572, ZNF574, ZNF575, ZNF579, ZNF580, ZNF581, ZNF593, ZNF597, ZNF599, ZNF628, ZNF687, ZNF689, ZNF691, ZNF740, ZNF746, ZNF770, ZNF775, ZNF784, ZNF79, ZNF816, ZNF821, ZNF85, ZNG1E, ZSCAN2, ZSCAN22, ZW10, ZWILCH, ZWINT
